Paper: PMC6711342
Gene lists read by software from the paper's tables and supplementary files (Rummagene). Names were converted to human gene symbols, whatever the organism studied; row order is not kept.

Column: Table_3.xlsx-Significantly_changed_genes-Supplementary_Table_3_The_significant_differentially_expressed_genes_are_listed_between_the_different_groups
Caption: expression >50 in all measured samples were considered as significantly changed between the groups (**Supplementary Table 3**)  Click here for additional data file
Genes (703): FH, GIGYF1, SEMA4C, GYPC, NEIL1, ST3GAL5, CELSR2, RFLNB, POLR3G, GALNT1, CFH, ZNF517, DMRTA1, DGKH, NIPAL3, HELZ2, RNF141, OAF, ICAM2, P4HTM, FZD8, GDF6, SLC12A2, ZC3H10, ZDHHC14, IFT27, PICALM, TCN2, DYNC2I2, ANO4, TSLIG3C, FERMT2, NAGK, SOD3, BOC, ZBTB18, PDLIM3, BAIAP2L1, MRPS18B, GPRC5B, PBLD, STK38L, BLOC1S4, TMEM120A, MAGI1, CTPS1, SCNN1D, CORO1C, EVA1A, TPM4, UPP1, CDON, KRT80, MED30, LMBR1L, CHST7, BTBD19, ARHGAP31, ABHD14B, CBX8, PRAG1, RAB36, CTDNEP1, IFI6, PBX1, TAP1, OSTM1, GEMIN8, CCT8, NUDT11, IRS2, TRUB1, CENATAC, COL4A1, PRKAA1, CBLN3, ARL5A, CCDC148, MAMDC4, OXTR, NTPCR, TSKU, CFAP97, KAZALD1, ZNF316, MYL12A, KPNB1, MBNL1, NUAK1, TAS2R20, PHF7, ALDH3B1, UBE2V2, GSTM4, CSF1, BLVRB, ARSK, FYTTD1, H2BC21, ZNF215, S100A6, REX1BD, MYBL1, NIFK, RAP2B, GNAQ, CASP9, LZTS1, KCNJ8, ZSWIM7, ANP32E, EPS15, F2R, TBC1D16, LEPR, DYNC1I1, NTN4, BAMBI, DTX4, LMO7, NAT9, ACSL4, PITRM1, TUFT1, GJA1, C1R, C14orf132, KLF9, CSKMT, RNF207, KCNT2, TMEM109, COPRS, SLC48A1, PEX13, KIF5B, SRPX, DTD2, CYB561D2, LDHB, C5orf24, STARD10, RXRA, NOMO2, MSRB3, ZNF626, CCDC110, SNAP23, WWP2, ZNF771, GAN, MYH2, ELP5, RHBDD3, TAF1C, TCEAL4, EEIG1, TNFRSF14, PGAP2, NUP58, TRIM59, C4orf33, ARPC1B, FMN2, NTM, NXF1, HACD2, SH3RF2, TYMP, LUZP2, SQLE, MYEF2, PIGBOS1, S1PR2, TDG, GNG11, HOMER1, RELB, MC1R, MACIR, PRPS1, NDFIP2, NEDD9, ENOX1, SLC39A8, ATP10A, MGAM, GAS1, TRPC4, OTUD6B, IER5L, NCOA7, LRRFIP1, CTDSP2, PRELP, CALHM2, HDIP1, SPINT2, GPR137B, PDE10A, SIRAL2, SCN9A, PADI2, SLC20A2, SCAMP1, ATP13A3, FBLN1, GFPT1, ANKAR, CTNNAL1, TMEM140, MICU3, SLC61A1, GEM, PXDN, HSPA13, FAR2, LYPLA1, HMGA1, IRF7, AIFM2, AKR1C2, MAP3K7CL, CDK8, CALD1, LYPD6, SCRN2, PTGER3, NECAB3, DDIT4L, GOPC, MYH10, DIAPH3, TGFB1, DHRS3, SQSTM1, AMY2B, AGTRAP, EOGT, CSRNP3, PCDHGA7, PRKACB, S100A4, DMAC1, COL4A2, MAP1A, FMO4, SLC25A45, LCOR, ADAMTS12, C1QTNF6, ACBD4, EBNA1BP2, OLFML3, TPBG, SGPP1, NF2, PRELID3B, ENDOD1, PCDH1, THTPA, SIX5, PSMB8, SINHCAF, NALCN, CCDC71L, GPR153, NLE1, RPL39, TMEM200B, THY1, PTPRJ, FLNB, COL11A1, FAM91A1, SMYD5, CYB561, B3GNT2, PRR5, ZNF524, GALNT18, SGTB, EMP2, MELK, CCSAP, G3BP2, C15orf61, VAMP5, SLC24A3, MFAP3L, IL17RC, UPRT, RAB3D, CNPPD1, SLMAP, DUT, ADCK5, FKBP5, ANTXR1, IFITM1, ASTN2, PPP6C, NDRG1, MICALL2, TAX1BP1, LOC728743, GNB4, CFD, ZNF581, NR2F1, ST6GAL1, H2AC8, POMT2, KLF4, CCDC81, OLR1, WDR90, ANO8, COL8A1, IGFBP6, TMCO6, ZFTA, STAM2, FAM177A1, TMEM234, RAD51D, MTMR11, C3orf18, FLNA, YPEL3, FMN1, MRPS6, RSU1, CACHD1, NRM, ELN, PCED1A, NARS1, DTX3, ADHFE1, PRKAG2, MMP2, MBLAC2, KCTD20, LYNX1, ARID3A, ACTN1, RNASE4, WTIP, CMTM3, SYNGR1, TPCN2, CASP1, COQ8B, CSRP1, SMPDL3A, CFL2, LLPH, CAV2, MOB3C, TNFAIP2, KRT34, KRAS, IRF1, FUZ, JADE1, EIF3J, CRABP2, METRN, DPT, NICN1, SYTL4, PLEKHF1, TIAM1, KLF5, NINJ1, MCM7, H4C8, THAP2, IDI1, MUTYH, STX12, ENKD1, CRY1, DNAJC30, GLUL, FLOT1, QKI, TEPSIN, TRAPPC14, HEMK1, COL4A5, PGGHG, EIF2S2, EZR, SPRED1, MAP1B, TBC1D12, SFRP1, KCND2, H1-10, SIGIRR, SNX21, GSTM2, RRP15, KIAA1671, SIVA1, CASKIN2, BAG1, TAGLN, C19orf25, TLR4, ZNF597, TMEM39B, EXTL1, TAPBPL, CYB561D1, SLC7A7, ZNF850, ACTN4, KBTBD8, B4GAT1, ANGPT1, CDIPT, PSMB10, DUSP23, MSN, PPP1R2, PIGC, WSB2, COL6A3, SDC2, HMGCS1, C1RL, KCNMA1, TRMT61A, SPIRE1, NYNRIN, ZNF688, SFXN5, EIF2AK4, TMEM98, PREPL, PACSIN2, CCBE1, KLHL21, ACADS, MORF4L2, HMGCR, COQ4, CPXM2, PLAC9, ZDHHC1, ZNF500, CLTCL1, SLAIN2, CEBPB, EML3, BRI3, PALLD, TAF6L, VMAC, PRX, KCNE4, PPIL6, CFAP70, H1-2, PLIN2, RPP25L, CYBA, PGM2, H2BC11, FRMD4A, CCDC57, TMEM204, PIGV, CATSPERE, C11orf71, DDAH1, CCN5, HIF1A, KCTD7, STK39, MXRA8, SLC26A6, IL15RA, AKR1C1, GULP1, ALDH1B1, SYNM, CAP1, HLA-F, USP25, ATRAID, RHBDF1, DCTN1, C1orf216, NEK7, JTB, ORAI2, AGRN, ACTA2, PHTF2, GLIPR1, RBM24, TBC1D1, LRRC14, OCRL, FUT8, SYNPO, THOC6, CTDSP1, CASP3, DCN, APLP1, ZNF219, TGFBR1, H4C2, C1S, MPRIP, NFKBIE, CFAP251, TMEM216, NSUN5, CREB3L4, ATAT1, IDUA, SELENOP, IL7, TRIM37, SAT2, MZF1, HR, PTP4A1, ARHGAP22, ASAP2, RAB7B, PHF1, CYRIB, SRGAP2C, ZNF521, GTPBP4, RIN1, ZNF883, DUSP6, CDH2, HYCC1, PPAT, TMT1A, SLC35G2, UBASH3B, EIF4E, MICAL2, MOB1B, SLC49A3, PTCHD4, ANKRD16, SPACA6, CD2AP, PAXX, TWIST2, SLC25A29, GALT, DYSF, HLCS, SORBS2, SETD4, KCNA3, EVA1B, CCDC142, SLFN12, ATP10D, MAP3K7, TPMT, GPX4, FBXL6, GSDMD, ACTR3, PABPN1, CRIM1, RAB11FIP1, THRB, CHSY3, HCFC1R1, FLCN, FRAT2, PIF1, PCOLCE, KIF23, RCAN3, BASP1, SMPD2, RNF6, OCLN, PEX16, ENAH, RGS10, RASSF5, NFATC4, FDXR, IL33, DHX58, CCNB1, ADAMTS13, STEAP1, DZIP1L, ORAI3, RANGRF, CYP1B1, NOMO1, PDCD10, FMOD, TTLL7, HIVEP1, TPM2, CDC42EP4, SDC4, PPP1R14A, ARHGEF19, PRELID2, WDR44, CAPS, METTL25B, MYH9, LETMD1, TTC7A, SLC26A11, NEXN, TEF, CEP63, ACAT2, TGFBR2, ACTC1, IL11RA, MAN1C1, HLX, LRIG1, TMEM147, IFITM2, STK26, FJX1, QTRT1, COL27A1, PHF19, AP4M1, CDKL5, REEP3, CDC73, COQ10A, H2AC12, MZT1, SLC25A4, LRP8, HEXD, PKIG, ATAD2, ACTR2, CTF1, TMEM80, TCTN1, TMED7, PTPRU, NME5, CNN1, BTBD10, UNKL, TP53BP2, NQO2, TPM1, VSIR, CUX1, ABTB1, ARRDC3, PMVK, PTPRM, ATP6V1D, SETBP1, PGM2L1, MAP4K2, FLNC, SPR, CYP27A1, ACAP3, HSD17B12, STYX, PELI3, CNN3, LAMTOR4, LY6E, CEBPD, SYTL2, GABRE, APOBEC3F, TWF1, CREG1, HMCN1, ATG16L2, PKD2, ZNF446, TMEM123, NR2F2, ABHD16A, IGF1

Column: Table_3.xlsx-Significantly_changed_genes-Unnamed_1
Caption: expression >50 in all measured samples were considered as significantly changed between the groups (**Supplementary Table 3**)  Click here for additional data file
Genes (813): PCED1A, VAMP2, HMOX1, HLX, PBX1, PAXX, NOMO2, OPHN1, FLNB, ZHX2, MFAP4, MYL5, ATP8B1, MN1, MANBA, SIRT3, HAS3, CAP1, P4HA1, USP14, TYMP, LURAP1L, PPP1R13L, HMGA2, TYSND1, ZCWPW1, OLFML3, COL4A2, ANXA6, NAP1L3, SDC3, CFL2, CDC6, C1QTNF6, MUTYH, LRP12, GTPBP4, MELK, CYP1B1, FCHSD2, MRPS18B, MAP1A, STARD7, SLC48A1, MAP4K2, SIRAL2, SRPX2, NUS1, RFX2, FH, C1RL, TXNDC9, SMYD2, SLC15A3, ACBD4, PRELP, BTG2, TNFAIP2, AGTRAP, ATP1B3, ZNF581, FBLN1, LDHB, GPR180, YPEL3, SAT2, PGM2L1, SGTB, ACSL4, WTIP, COL4A5, GGH, ABTB1, CARHSP1, STOM, APOLD1, PLEKHG2, SLC35E2B, VBP1, CCT8, TTC39B, ATP6V1E1, FBXL7, ECSIT, RTCA, HSPB2, CPLANE2, TMEM204, CYP26B1, PRIM2, FARP1, ATL1, DPT, MFAP3L, PRC1, AURKA, DDAH2, LGMN, PYGO2, PLEKHH3, LRATD2, MTURN, OLFML1, CLSTN2, RANGRF, CCN5, FRAT2, SLFN12, CPSF4, RAB3D, CCDC71L, NUDT11, VKORC1L1, SELENOP, BBS1, FOSB, CERS4, IER2, MGAM, NCEH1, BMAL2, FGF5, MOXD1, GPX4, PLOD2, ZFTA, PHF6, ME1, TVP23B, PARS2, UCHL3, HOMER1, SSR3, SERPINB9, DCTN5, PPM1D, MTHFR, SLC66A1, B3GNT2, LRFN4, FBL, IGFBP7, SLC12A2, NEK7, RARS1, TSPYL4, SLC25A29, MICALL2, CALHM2, HEMK1, TIAM1, SERPINI1, FAM131B, ARHGAP31, GDPD5, TPX2, FHL1, NIPAL3, HR, MZT1, CAPZA1, ARHGAP6, PPA1, SLC29A1, TAF1C, PLD2, WDR44, ARSK, KCNK6, TPM1, AMDHD2, CRTC2, TMEM87B, MAN1C1, TWIST2, MAP2, OSTF1, CIART, SEC23A, ABI3BP, MPRIP, THTPA, QPCT, TMED7, LOC728743, ABCD4, CCT2, AEBP1, ATP2C1, NR4A1, AQP1, FAM177A1, GSKIP, ZC3H10, DYNC2I2, C17orf58, HENMT1, CBX7, PCIF1, TAS2R20, HMGCR, TMCO6, IFITM2, UBE2L6, PON2, TNFAIP3, COL4A1, SLC49A3, OGG1, GDF11, GFPT1, KLF4, ITGA6, HIPK2, STARD4, TANGO6, PRR5, C3orf18, S1PR2, MAPRE1, TRMT9B, CALU, CTNNAL1, NAT1, PHYHD1, H1-4, EXTL1, RNASE4, TWF1, PRDM11, ZNF883, TMT1A, OTUD6B, PHLPP1, IL4R, CDK15, UBA6, SNX21, PHF7, CORO1C, TAF13, GEN1, ADAMTS6, KDM6B, FLNC, ORAI3, DCBLD2, WDR90, H4C8, CNNM3, RUBCNL, MAN2C1, NDFIP2, CMTM3, ATP11C, CES2, ADAMTS13, TRIM35, IFITM1, GREB1L, CDKN1C, GMPR, CLU, NR2F1, SNX25, GPX7, STAM2, INPP5E, PELI3, DAB2IP, CTDSP1, STAT5A, ELN, COMMD8, PCDHGA2, FAR2, TMEM140, CAPS, DDAH1, CFH, JDP2, ETV5, KCNE4, ROBO3, ZNF569, C6orf47, SMTN, TLR4, PDXDC1, PBLD, ZNF783, DKK1, NBEAL2, KLF13, OSTC, TNC, AKR1C2, PGGHG, STMN1, PICALM, SERPING1, PPIL6, AMY2B, PLCD3, DHX34, MID1IP1, COG6, CDK20, STAT4, SLC8B1, TBC1D4, CPPED1, DTX3, DEPP1, CYCS, COPB1, PDE10A, C1R, PTPRU, GALNT18, CYGB, SEL1L3, HIGD1A, CTPS1, RELB, CCNB1, ADHFE1, HLA-F, PITRM1, CRY2, MDH1, A4GALT, SGPP1, PLXNA4, C10orf88, CCNE1, IL6, SPDL1, TP53I3, DSP, DIAPH1, FOXRED2, EVA1A, EIF5A2, NALCN, IFI6, IGFBP6, ELOVL6, SLC37A4, FKBP14, MYO1B, SEC11C, SHC2, UBASH3B, FAM193B, KPNA3, TCN2, ATP6V1D, PPP1R15A, PRSS35, ZNF688, TNPO1, DNAJA4, ZFPM2, DUSP23, KBTBD8, H1-10, SELENOI, GALNT10, SPTLC2, LDB1, ENAH, COMMD10, SNX6, RTKN, POU6F1, CTDSP2, MAN2A1, GALT, SERPINE1, ABCB6, ADAMTS12, ARHGEF37, CEBPB, HDAC4, ENKD1, SVEP1, KCTD20, DNAJB4, STIL, KAT8, B4GAT1, SYTL4, ITGA4, USP13, SCNN1D, TNFRSF10D, MORF4L2, UBE2V2, EZR, TGM2, ZNF358, EML3, CATSPERE, ANKRD16, POLR3G, RCN1, SPOCD1, STK38L, CUTC, GAS2L3, CYRIA, ASAP3, FCGRT, TAPBPL, FAM91A1, ADAM9, RPS6KA6, SEMA7A, E2F7, SFXN3, FLOT1, NIPA1, VPS51, DENND4B, ZNF219, TRIP13, NDRG1, PCOLCE, GGA3, DPH3, TAX1BP1, NQO2, CSF2RB, CSKMT, TPM2, IDI1, PLA2G6, MICAL2, SLC27A3, LMAN1, ZFP36, CASK, GYPC, ATP10A, SCOC, PTGIS, CCNA2, CDK6, TMEM91, CLIC4, STYX, ACAT2, MACROD1, NAALADL1, STAT1, CALM2, LRRC59, HAS2, OSGEP, PTCHD4, SNRPA, RNF207, TCF7L2, ZNF517, LDHA, SELENOT, ARAP1, COQ8A, SNX33, TNFRSF14, IFITM3, ANXA2, PSMD14, CDC27, CTNS, COL14A1, KIF11, CLCN5, RRN3, CDC42EP4, CLDN15, MAMDC4, FBXO44, NCAPD3, ITGB1, SLC43A3, STK39, ERLEC1, POLB, SPOCK1, VARS2, BOC, CDK4, MARK1, NTM, RPS16, SRGN, FBXL14, IRS2, LIPA, LMO7, PHF1, SLC61A1, HECW2, DHRS3, TMEM263, AFAP1, P2RX7, TPMT, VRK1, GLIS2, POLM, LYPLA1, UBXN11, CTH, PDIA5, ZNF785, FBLN2, CCND1, KPNA4, SLC31A1, ACAN, SLC2A9, BZW2, KIF23, CCDC74A, GIGYF1, CBX8, HCFC1R1, MRI1, MOB1B, PLTP, GALNT1, PRX, BCAT1, UNKL, GOLT1B, ZFP36L1, DDX20, MRPS10, NOP53, TGFBR2, VSIR, ATP13A3, ARRDC2, CCNC, GMFB, C1S, PIK3IP1, PDGFRB, POLR1H, RCC1, TSLIG3C, NXF1, RAB3IL1, BAHCC1, MIGA1, HAUS7, KAT2A, AGAP3, ECM2, PLSCR1, STON2, JUN, POGLUT1, TMEM216, KIAA1614, ACTR2, THOC6, FUZ, CYRIB, RAD51D, AIFM2, LYPD6, ISYNA1, FRMD4A, ATP6V0E2, MAP3K12, PIK3R3, PAAF1, PLEKHM1, UHMK1, ARL4D, SH3BP5, TMEM220, MCFD2, LRP8, MAP1B, PALLD, BCL3, TIMM17A, DDIT4L, GALNT7, DHX58, BASP1, ETNK2, SCAMP1, ALKBH2, HSPA4, ATF5, WSB2, OGFOD1, CYP27A1, TMED2, DDX51, USP21, BLVRB, RABL2B, PITPNM2, ADCY3, ITPKC, TMEM39B, RNF141, JUNB, EIF2AK4, PHTF2, RARA, DDX1, CSRP1, IGF1, CLTC, GALNT5, PCDHGA7, FAT3, TBC1D1, ACTR3, AKNA, ZNF446, KIAA1671, BPGM, RCAN3, UBALD1, TRIM59, ANLN, FOCAD, ETHE1, HMGCS1, TEF, SNAPC3, GLIPR1, FLCN, KCNK15, MSRB3, DVL2, GLO1, SLC25A45, HIRIP3, MSMO1, HIF1A, DYNC1LI2, NOMO1, SFRP1, MAP1LC3C, CYLD, GPR153, MAD2L1, GMDS, RNF44, FMOD, COPB2, MLLT11, SEMA4C, PMVK, KAZALD1, UBE2T, DBP, HACD2, PI4K2B, PRPF40B, APOE, HSPA8, HSD17B12, MBOAT2, ABCC3, METTL25B, CACNA2D1, IRF1, HDIP1, MTMR11, CDH2, AUTS2, PCDHGB2, RASSF5, ITM2C, SH3RF1, ZDHHC1, CYP51A1, NINJ1, PLEKHG3, COQ8B, SYNM, MAP3K7CL, ACLY, SIX5, SERPINA3, SLC12A8, MLF1, SLC25A19, MLLT6, GDF6, APBB3, TPP1, ISLR, DCAF13, FDXR, CSE1L, GFM2, VEGFC, H4C2, LTBP4, DIAPH3, FZD8, ENDOD1, RGS4, ABHD14B, MACIR, ARFGAP3, STX12, PSMB9, PCSK5, BCL6, POSTN, GSDMD, PTGER3, IL33, IFI30, C11orf71, PDCD10, DYNLT3, RACGAP1, MYBL1, ACSS1, PRR3, BTBD19, FMN2, C14orf93, NEIL1, PCDH18, CYB5A, FMN1, KCND2, NLE1, C19orf44, ANGPT1, OSTM1, KDELR3, RCN2, EEIG1, SETBP1, ACTN1, SQLE, PALM, LOX, TTC7A, UACA, IL17RD, ARHGAP11A, FOS, NICN1, CREB3L4, NATD1, TBC1D16, TSKU, ZNF74, SDC4, CCAR2, COQ10B, VMAC, ECT2, SPACA6, CENATAC, OCLN, ITFG1, IL15RA, TMEM200A, MORN1, ZNF395, RIMS3, ZDHHC14, YIPF5, PDIA6, VAMP5, CLASP2, MMP2, ITGA2, NTN4, RGS7, CENPE, PHGDH, WDR91, STARD5, TRIM65, B3GALNT1, DTX4, ADAM19, ECI1, PPAT, PGM2, RCAN1, CTSF, APLN, HOXC4, MRNIP, CLN3, ARMH4, REEP3, ZMPSTE24, GAS1, GNPNAT1, AP5M1, COQ10A, FBXO17

Column: Table_3.xlsx-Significantly_changed_genes-Unnamed_2
Caption: expression >50 in all measured samples were considered as significantly changed between the groups (**Supplementary Table 3**)  Click here for additional data file
Genes (116): NAGK, ID4, LRATD2, ADAMTS3, COL13A1, PLAT, SOD3, RNASET2, MT2A, CCDC74A, POSTN, ANO4, FHOD3, CRABP2, MOXD1, LUZP2, ITIH5, CCL2, TGM2, FLNA, RCN3, FAH, SH3BGR, KCNK2, IGFBP2, CDC50B, CASP10, LTBP4, CDK15, ISYNA1, RMDN2, TYRO3, ARMH4, SPOCD1, ATP1B3, S100A4, SIPA1L3, GRAMD1B, PSIP1, PRDX4, SLC23A2, TRPV2, PRPS1, IL17RD, ST6GALNAC5, PON2, SEMA7A, APIP, RFX2, PPM1D, TACSTD2, NHSL1, PRCP, HAS3, TBC1D4, IFI30, SLC7A7, STAT1, C14orf132, AMIGO1, GSTO1, FKBP7, TP53I3, ITGA6, RASGRP3, AK5, SLC20A1, TNFAIP3, DEPP1, TVP23B, RAB11FIP1, CHST7, CTSB, GLRX, HECW2, UXS1, PTPRJ, GGH, IL7R, LIPA, CD36, STIL, HMGA2, CCZ1B, TPBG, TLE2, GNG11, ARHGEF37, CCND1, SLC29A1, KDELR3, CHCHD7, PPP1R13L, EFNB2, RIMS3, DKK1, SRPX2, LURAP1L, LYNX1, TRMT9B, CCNA2, PCDH1, NATD1, QPCT, CTIF, HSPA2, CHST11, FAT3, NIBAN1, PADI2, PLEKHG3, NR2F2, KITLG, ABRACL, DUSP6, THBS3

Column: Table_1.XLS-gene_murine_FLN-Unnamed_4; Table_2.XLS-review2-Unnamed_3
Caption: Importantly, this study identified 10 top-ranked genes differentially expressed between the above listed subtypes (**Supplementary Table 1**)  Click here for additional data file
Genes (84): ZFP36, DDIT4L, STRA6, KRT20, PLA2G7, CXCL10, THBS4, CALHM6, CYP4B1, MLANA, PTGS2, FAM13A, FABP7, LIMCH1, CR2, IFIT3, OR51E1, TIMD4, CXCL9, DDAH1, IRGM, NAP1L5, IGFBP6, STC1, LAMA2, SERPINA3, GBP4, CSRNP1, CLCA2, CD34, NKD2, COL15A1, APLP1, PTN, SYT1, FOSB, MANSC4, EPHX4, ACE, MFAP5, FAM180A, GBP5, INMT, ITGA7, ESAM, GBP2, SERPINE1, TINAGL1, PCOLCE2, ADAMTS5, PIANP, TNFSF11, SFRP2, FCGR2A, COCH, SERPINE2, NFKBIZ, CXCL13, EGR1, CYP2F1, IL13RA2, STC2, ATF3, HIGD1B, SCARA5, PENK, IL7, PRKG2, FCGR2B, TUBA8, VEGFD, GREM1, NR4A1, SLC7A11, CXCL1, VSNL1, CXADR, HAMP, BMP4, OPHN1, PRKCB, CYSTM1, LMOD1, CH25H

Column: Table_2.XLS-review2-Unnamed_19
Caption: subset specific gene signatures were expressed in our cultured human LNSCs (Figure 1B and **Supplementary Table 2**)  Click here for additional data file
Genes (41): SLC7A11, COL15A1, STC2, GREM1, FOSB, SERPINE2, LIMCH1, LMOD1, IL7, GBP4, CYSTM1, EGR1, OPHN1, NFKBIZ, BMP4, COCH, ATF3, INMT, DDIT4L, SERPINE1, LAMA2, GBP2, SFRP2, NR4A1, PTGS2, STRA6, IGFBP6, APLP1, STC1, IFIT3, DDAH1, PENK, IL13RA2, CLCA2, ITGA7, ZFP36, FAM13A, ADAMTS5, MFAP5, NAP1L5, CSRNP1

Column: Table_2.XLS-review2-Unnamed_20
Caption: subset specific gene signatures were expressed in our cultured human LNSCs (Figure 1B and **Supplementary Table 2**)  Click here for additional data file
Genes (34): BMP4, DDIT4L, LIMCH1, ADAMTS5, PTGS2, INMT, FAM13A, LAMA2, STC1, EGR1, NR4A1, ZFP36, FOSB, GBP4, IFIT3, GBP2, MFAP5, IL7, OPHN1, GREM1, PRKG2, SLC7A11, SFRP2, CLCA2, IL13RA2, PENK, DDAH1, NAP1L5, CSRNP1, IGFBP6, COL15A1, NFKBIZ, ATF3, STC2
